Paper: PMC3685179
Source: Rummagene, which extracts columns of genes from supplementary tables. Genes are given as human symbols even where the study used another organism, and not in the table's order.

Column: v1.xml-Table_5-MMP_No
Genes (12): MMP10, MMP12, MMP13, MMP14, MMP15, MMP17, MMP2, MMP24, MMP3, MMP7, MMP8, MMP9
